Paper: PMC2759110
Source: Rummagene, which extracts columns of genes from supplementary tables. Genes are given as human symbols even where the study used another organism, and not in the table's order.

Column: v1.xml-Table_1-Gene
Genes (18): COPG1, RABEP1, EEA1, RAB5C, CTSL, RAB2A, LYST, YKT6, VPS28, ARCN1, EXOC1, COPG2, RAB21, ARF1, COPB1, SAR1B, EXOC6, RAB4A
